Source: Rummagene, which extracts columns of genes from supplementary tables. Genes are given as human symbols even where the study used another organism, and not in the table's order.

Genes (24): ANO5, CAPN3, CAV3, COL6A1, COL6A3, DES, DMD, DNAJB6, DYSF, FHL1, FKRP, GMPPB, LAMA2, LMNA, MYH2, MYOT, RBCK1, RYR1, SGCA, SGCG, SMCHD1, SMN1, TTN, VCP
Column: ENE-29-1815-s001.xlsx-Supplementary_Table_1-Gene_1
Caption: 14.8 years from disease onset (IQR 6.5–26.1 years; genetic variant details provided in Table **S1**)  Click here for additional data file

Genes (9): ANO5, CACNA1S, CAPN3, DYSF, FKRP, GMPPB, LAMA2, SCN4A, SGCA
Column: ENE-29-1815-s001.xlsx-Supplementary_Table_1-Gene_2
Caption: 14.8 years from disease onset (IQR 6.5–26.1 years; genetic variant details provided in Table **S1**)  Click here for additional data file

Genes (25): ANO5, CAPN3, CAV3, COL6A1, COL6A3, DES, DMD, DNAJB6, DUX4, DYSF, FHL1, FKRP, GMPPB, LAMA2, LMNA, MYH2, MYOT, RBCK1, RYR1, SGCA, SGCG, SMCHD1, SMN1, TTN, VCP
Column: ENE-29-1815-s001.xlsx-Supplementary_Table_1-Causative_gene_s
Caption: 14.8 years from disease onset (IQR 6.5–26.1 years; genetic variant details provided in Table **S1**)  Click here for additional data file

Genes (9): ANO5, ASXL3, CAPN3, COL6A3, HNRNPA1, MYH2, MYOT, SMCHD1, TTN
Column: ENE-29-1815-s001.xlsx-Supplementary_Table_2-Gene_1
Caption: 14.8 years from disease onset (IQR 6.5–26.1 years; genetic variant details provided in Table **S1**)  Click here for additional data file

Paper: PMC9314602
